Paper: PMC5686629
Gene lists read by software from the paper's tables and supplementary files (Rummagene). Names were converted to human gene symbols, whatever the organism studied; row order is not kept.

Column: js-01-691.nxml--Gene
Caption: retardation syndrome X-linked (ATRX) gene and non–silent exonic mutations in 25 other genes [64–66] (**Table 3**)  Whole Exome Sequencing of Paired MFH Tissues (MFH+P vs White Blood Cells)USP24PVRL4IPO9DUSP10LRP2TTNPGAP1TBC1D19RBM47RICTORPCDHA8UBR5LIPFMS4A6ABATF2DYNC2H1CD163L1EEA1ESRP2MED1FAM59ARTTNZNF335ATRXaGRIA3
Genes (25): ATRX RBM47 CD163L1 TBC1D19 MED1 LIPF EEA1 NECTIN4 USP24 GAREM1 UBR5 PCDHA8 ESRP2 RTTN ZNF335 LRP2 DYNC2H1 DUSP10 BATF2 MS4A6A TTN RICTOR GRIA3 IPO9 PGAP1
